Paper: PMC7235610
Gene lists read by software from the paper's tables and supplementary files (Rummagene). Names were converted to human gene symbols, whatever the organism studied; row order is not kept.

Column: main.nxml--Gene
Caption: (MAF≤0.0001), allowed the identification of ARSG, CDCP1, DTNA, GRID2IP, and GUCY1A2 as candidate genes (**Table 1**)  Putative pathogenic variants obtained from WES analysesCondelARSGCDCP1DTNAGRID2IPGUCY1A2
Genes (5): CDCP1, GUCY1A2, ARSG, GRID2IP, DTNA
